Paper: PMC6649519
Gene lists read by software from the paper's tables and supplementary files (Rummagene). Names were converted to human gene symbols, whatever the organism studied; row order is not kept.

Column: ACN3-6-1248-s004.docx-1-Variable_Name
Caption: (CRP) and sedimentation rate related to systemic inflammation was quantified in the blood. Table **S1**  Table S1. Additional clinical and environmental characteristics of the discovery cohort. Table S2. Summary statistics of analyte markers in plasma and CSF. Table S3. Agreement statistics for correlations between inflammatory analytes and AD biomarkers between ADNI and discovery cohorts. Table S4. Analyte subgroup analysis with most significant inflammatory analytes in the ADNI cohort. Table S5. Significant KEGG pathways enriched in synergetic analyte analysis in discovery cohort  Click here for additional data file
Genes (20): ICAM1 B2M IL18 CCL2 TNFRSF1B KITLG BDNF MMP9 MMP2 CRP CXCL8 SERPINA1 TIMP1 SERPINE1 VCAM1 C3 MMP3 VEGFA CCL5 MPO

Column: ACN3-6-1248.nxml--Gene
Caption: between α2‐macroglobulin and CSF p‐tau and between MMP9 and CSF NSE remained significant (Table **4**)  Significant associations between Plasma inflammatory analytes and CSF neurodegenerative markers (adjusted for age, sex, APOEε4, and MMSE) in discovery cohortCCL446A2M45MMP9
Genes (26): A2M FTH1 CSF3 IL1A IL4 F7 IFNG IL2 CCL11 IL7 IL1RN IL10 IL6 CSF2 C3 IL3 BDNF IL5 APOA1 SERPINA1 ICAM1 HP FGA CRP IL1B B2M

Column: ACN3-6-1248.nxml--Gene_1
Genes (26): KITLG CCL4 TIMP1 ENO2 CCL2 TNF SERPINE1 GC TNFRSF1B IL17A MMP2 CCL3 VCAM1 IL12B TF LTA MPO VEGFA VWF IL15 IL18 CCL5 CXCL8 IL23A MMP9 MMP3

Column: ACN3-6-1248.nxml--Factor_1
Genes (10): ENO2 A2M VCAM1 TNFRSF1B VEGFA MMP2 B2M KITLG SERPINA1 MMP3
